Source: Rummagene, which extracts columns of genes from supplementary tables. Genes are given as human symbols even where the study used another organism, and not in the table's order.

Genes (5): AXIN1 FANCA DDX3X POLE MLH1
Column: mmc2.pdf-8-Gene

Paper: PMC11470261
